Paper: PMC13581598 (part 2 of 15)
Gene lists read by software from the paper's tables and supplementary files (Rummagene). Names were converted to human gene symbols, whatever the organism studied; row order is not kept.

Column: 41586_2026_10877_MOESM15_ESM.xlsx-4mo_-_CDM4-Unnamed_54
Genes (312): ABI1, ACTB, ACTG1, ACVR1, ADH5, ADNP, ANKUB1, ANP32E, ARHGAP12, ARHGAP32, ARID1B, ARID4B, ARL4C, ARL4D, ARL6IP6, ARX, ASAP1, ASCL1, ATOSA, ATP2B4, ATP6V1G1, ATRNL1, ATRX, BAZ2B, BCL11A, BCL11B, BICC1, BTG1, C11orf96, C12orf57, CACNG4, CADM1, CARMIL1, CASK, CASP6, CBX1, CCDC88A, CCND2, CDC42BPA, CDCA7, CDCA7L, CDH2, CDK2AP1, CDK6, CECR2, CEMIP2, CENPV, CERS6, CHD7, CHIC2, CITED2, CLIC1, CLIC4, COPG2, CORO1C, CRACD, CRB1, CREB1, DAPK1, DCC, DCLK1, DCLK2, DCX, DDX5, DEK, DENND5B, DLX1, DLX2, DLX5, DLX6, DPYSL3, DSCAML1, DST, DYNLT1, EEF1D, ELAVL4, ELF2, ELP4, ENAH, ENOX2, EXOC6, EZH2, FAM181B, FBLN1, FBXO11, FRYL, GAD1, GAD2, GALNT14, GLCCI1, GNAI2, GNG10, GOLIM4, GSE1, GTF2I, H1-10, H2AZ1, H2AZ2, H3-3A, H3-3B, HAT1, HES6, HIP1, HIPK2, HMGB1, HMGB2, HMGN1, HMGN2, HNRNPA0, HNRNPA3, HNRNPD, HNRNPDL, HNRNPH1, HNRNPK, HNRNPR, HOMER3, IL1RAPL1, IL1RAPL2, INSM1, KALRN, KANSL1, KANSL1L, KAT6B, KCNH7, KDM1A, KDM2A, KHDRBS1, KIAA1958, KIDINS220, KIF2A, KLF12, KLF7, KLHDC8A, KMT2C, KMT2E, LCOR, LRCH3, LRRN3, LTBP1, MAD2L2, MAGI1, MAGI3, MAML2, MAP2, MAP4K4, MARCHF1, MARCHF3, MARCKS, MBOAT2, MCUB, MEGF9, MEIS2, MEST, METAP1D, MOB3B, MPDZ, MPPED2, MSI2, MTCL1, MXI1, MYL6, MYO1E, MYO3A, NCAM1, NCOA2, NEDD4L, NFIA, NHS, NRIP1, NRXN3, NXN, OLA1, PAIP2, PAK2, PAK3, PAX6, PBRM1, PCM1, PDE4D, PDZRN3, PFN2, PHLDA1, PKIA, PLCB4, PLS3, PNRC1, POGZ, POU2F1, PPP1R14B, PRDX2, PRKCA, PRKX, PTBP3, PTMS, PTPRS, PXYLP1, QKI, RAB8B, RASAL2, RASD1, RB1CC1, RBP1, RBPJ, RCN2, RDX, RERE, RIMS2, RNASEH2B, RND3, RNF13, RNF19A, ROBO2, ROCK1, RPL10, RPL21, RPL22, RPL23, RPL27A, RPL30, RPL34, RPS11, RPS15A, RPS20, RPS21, RPS27, RPS27L, RPS7, SEL1L3, SEM1, SENP6, SERINC5, SESN3, SFPQ, SH3BGRL3, SLAIN1, SLC25A12, SLC25A6, SLCO5A1, SMAD4, SMAD9, SMARCA5, SMC4, SMIM20, SMOC1, SNTG1, SNX6, SOS2, SOX11, SOX2, SOX4, SOX6, SOX9, SP3, SP8, SP9, SRI, SRP14, SRP9, SRSF3, SRSF6, SRSF9, ST18, ST8SIA5, STAG1, STAG2, STK39, STMN2, STMP1, SUB1, SUMO2, SYNE2, TAOK1, TBL1X, TBL1XR1, TCF12, TCF4, TEAD1, TET1, TIAM1, TLE1, TLE5, TMEM123, TMEM131, TMEM131L, TMEM65, TMSB10, TMSB15A, TMSB4X, TMTC2, TOP2B, TOX3, TPGS2, TPM4, TRIM13, TRIM2, TRIR, TSC22D2, TUBA1B, TUBB, TUBB3, UBA52, UBE2E1, UBE2I, UPF3A, USP1, ZBTB20, ZEB1, ZFYVE16, ZNF428, ZNF609, ZNF704, ZSWIM5

Column: 41586_2026_10877_MOESM15_ESM.xlsx-4mo_-_CDM4-Unnamed_62
Genes (666): A2M, ABCD3, ABHD3, ACAA1, ACAA2, ACADVL, ACAT2, ACTG1, ADAM9, ADD1, ADD3, ADGRG1, ADGRV1, ADH5, ADRA1A, AGO3, AIF1L, AKR1C3, AKR7A2, ALDH2, ALDH7A1, ALDH9A1, ANAPC11, ANGPTL4, ANKFN1, ANXA1, ANXA5, ANXA6, AP1S2, AP2M1, APC, APOE, APRT, ARAP2, ARHGAP31, ARID5B, ARPC3, ARRDC4, ARX, ASCL1, ASPH, ATP10B, ATP1A1, ATP1B2, ATP5F1A, ATP5F1D, ATP5F1E, ATP5MC2, ATP6V0E1, ATRAID, ATXN1, AURKAIP1, B2M, BAALC, BAX, BCAN, BCL7C, BDH2, BEX3, BHLHE40, BICD1, BLOC1S1, BLVRB, BMP2K, BMP7, BMPR1A, BOC, BSCL2, BST2, C18orf32, C19orf53, C1QL1, C1orf122, CA2, CACHD1, CACNB2, CALD1, CALR, CALU, CAMK2D, CAMTA1, CANX, CAPZB, CARHSP1, CASP3, CASP6, CBR1, CCDC167, CCN1, CCND2, CD151, CD58, CD59, CD63, CD81, CD9, CD99, CDCA7L, CDH20, CDH4, CDK2AP1, CDK4, CDO1, CDON, CFI, CHID1, CHLSN, CHMP2A, CHPF, CHSY3, CIB1, CISD1, CKB, CLIC1, CLMB, CLNS1A, CLTA, CLU, CNKSR3, CNN3, COA3, COL11A1, COL4A5, COMT, COPE, COPRS, COX4I1, COX6C, COXFA4, CPNE3, CREB5, CRH, CRYAB, CRYL1, CSNK2B, CSPG5, CST3, CSTB, CSTPP1, CTNNA1, CTNNBIP1, CTSA, CTSD, CTSH, CUTA, CXXC5, CYB5A, CYBA, CYSTM1, DAAM2, DACH1, DAD1, DBI, DCLK2, DCXR, DDAH1, DDR1, DECR1, DENND5B, DGKB, DHRS7, DIPK1C, DKK3, DNAJC1, DNPH1, DOCK1, DOCK7, DOK5, DPP10, DPP7, DYNC2H1, ECH1, ECHS1, ECI1, ECI2, EDF1, EDNRB, EEF1A1, EEF1D, EEF1G, EEF2, EEPD1, EFEMP2, EFHD2, EFNB1, EFTUD2, EID1, EIF3G, EIF3K, EMC6, EMID1, EMP3, ENHO, EPHX1, ERBIN, ERI3, ETFA, ETFRF1, ETV1, ETV5, ETV6, EVA1C, EZR, F3, FAAP20, FABP5, FABP7, FAM181B, FAM50A, FBXL7, FDPS, FERMT2, FEZ1, FEZ2, FGFR1, FHOD3, FIBP, FIS1, FKBP10, FKBP8, FLNA, FOS, FSTL1, FTH1, FTL, FUT8, FXYD6, GAB1, GABARAP, GADD45A, GADD45GIP1, GALK1, GAPDH, GCSH, GEM, GET3, GFAP, GINS2, GIPC1, GLI3, GLO1, GLUL, GNAI2, GNAS, GNB2, GNG12, GNG5, GNPDA1, GPC4, GPM6B, GPX4, GRB10, GRHPR, GRID2, GRIK3, GRIN2A, GSN, GSTO1, GSTP1, GTF3C6, GULP1, HADHA, HADHB, HDDC2, HES1, HES4, HES5, HEY1, HIBCH, HIGD1A, HIGD2A, HINT2, HLA-A, HLA-C, HMGN3, HNRNPF, HOMER3, HOPX, HSBP1, HSD17B10, HSD17B12, HSDL2, HSPA5, HSPB1, HSPD1, HSPE1, HTRA1, ID1, ID2, ID3, ID4, IFI27L2, IGFBP4, ILK, IMMP2L, INTU, IQGAP2, ITGB8, ITM2B, ITM2C, ITPR2, JAM3, JOSD2, KIAA1958, KLF6, KLHDC8A, KTN1, L3HYPDH, LAMP1, LAMTOR1, LAMTOR4, LAMTOR5, LAP3, LAPTM4B, LDHB, LDLRAD3, LGALS3, LGALS3BP, LHX2, LIFR, LIMA1, LIPG, LITAF, LMNA, LRIG1, LRP1B, LRP4, LRRC3B, LRRTM3, LSAMP, LTBP1, MAGED2, MAML2, MAP2K2, MAP2K5, MAP3K5, MAP4, MAP7, MAPK4, MAST4, MCRIP1, MCUB, MED12L, MEGF10, METRN, METRNL, METTL9, MGAT4B, MGST3, MLC1, MLF2, MMP15, MOXD1, MPPED2, MPV17, MRPL20, MSI2, MSMO1, MSN, MSRB2, MT-ATP6, MT-CO1, MT-CO2, MT-CO3, MT-CYB, MT-ND1, MT-ND3, MT-ND4, MTCH1, MXD4, MYL12A, MYL12B, MYL6, MYO10, NAALADL2, NAXE, NCAN, NCKAP5, NDFIP1, NDRG2, NDUFA11, NDUFA13, NDUFAF8, NDUFB5, NDUFC2, NEDD8, NENF, NES, NFE2L2, NINJ1, NIPSNAP2, NKAIN3, NME3, NME4, NOP53, NOTCH2, NPAS3, NPC2, NRCAM, NRG1, NRG2, NRXN3, NT5C, NUDT4, OBSL1, OGFRL1, OPHN1, OST4, OXR1, P3H2, PALLD, PARD3, PARD3B, PARK7, PARP1, PAX6, PCBD1, PCDH11X, PCDH9, PDCD6, PDE3A, PDGFD, PDHB, PDIA6, PDLIM2, PDLIM4, PDLIM5, PDLIM7, PDZRN3, PEA15, PEPD, PEX2, PFN1, PFN2, PGLS, PGM1, PHB1, PHB2, PHGDH, PHIP, PHLPP1, PHPT1, PHYHIPL, PKM, PLAAT3, PLAT, PLCE1, PLCH1, PLEKHG1, PLPP3, PLTP, PMP2, PMP22, PNKD, PNRC1, POLR2E, POLR2G, POLR2L, POMP, PON2, PPA1, PPDPF, PPIB, PPP1CA, PRDM16, PRDX5, PRDX6, PRELID1, PREX1, PREX2, PRKD1, PRKG1, PRPSAP1, PRSS23, PRXL2A, PSAP, PSAT1, PSMB1, PSMB5, PSMB6, PSMC5, PSMD8, PSME1, PTCHD4, PTN, PTPRM, PTPRZ1, PUF60, PXMP2, QKI, QPRT, RAB13, RAB31, RAB5C, RABAC1, RAC1, RACK1, RASGEF1B, RCN1, RDX, REEP3, REX1BD, REXO2, RFTN2, RFX4, RFXANK, RGS20, RGS6, RGS7, RHEB, RHOA, RHOC, RHOQ, RIT1, RNASEH2C, RNF180, RNH1, RPL10A, RPL13, RPL13A, RPL15, RPL17, RPL3, RPL35, RPL41, RPL7A, RPL8, RPLP1, RPN2, RPS14, RPS15, RPS2, RPS26, RPS27L, RPS6, RPS7, RPS9, S100B, SAMD4A, SAT1, SCN1A, SCP2, SCRG1, SCRN1, SDC2, SDCBP, SDHC, SEC11A, SEL1L3, SELENOH, SELENOK, SELENOP, SELENOW, SEMA5A, SEMA6A, SEPTIN11, SEPTIN2, SEPTIN7, SEPTIN9, SERF2, SERPINB6, SEZ6L, SFRP1, SFRP2, SFXN5, SH3BGRL, SH3BGRL3, SH3PXD2B, SHROOM3, SIPA1L1, SLC16A9, SLC1A3, SLC25A18, SLC25A3, SLC25A5, SLC25A6, SLC35F1, SLC3A2, SLCO1C1, SMDT1, SNRPN, SNTG1, SNX17, SNX3, SNX5, SOD1, SOX2, SOX3, SOX6, SOX9, SPAG16, SPARC, SPARCL1, SPATA6, SPCS2, SPHK1, SQSTM1, SRI, SRP14, SRSF9, STAT3, STK17A, STUB1, SYNE2, SYNM, SYPL1, TAGLN2, TAOK3, TCEAL4, TCEAL9, TCF25, TCF7L2, TEAD1, TEX264, TFAP2C, TIMM13, TIMP1, TIMP2, TIMP3, TKT, TM7SF2, TMA7, TMBIM4, TMBIM6, TMED10, TMEM131, TMEM132B, TMEM134, TMEM147, TMEM163, TMEM98, TMSB4X, TNC, TNFRSF12A, TNFRSF1A, TNPO3, TOX, TPT1, TRAPPC5, TRIM24, TRIM9, TRIP6, TRPS1, TSC22D4, TSPAN3, TTYH1, UBXN4, URM1, UROD, UTRN, VCP, VEGFB, VIM, VPS28, WBP1, WDR41, WDR83OS, WWTR1, YIF1A, YWHAE, ZBTB20, ZEB1, ZFHX4, ZFP36L1, ZMAT3, ZNHIT1

Column: 41586_2026_10877_MOESM15_ESM.xlsx-4mo_-_CDM4-Unnamed_70
Genes (678): A2M, AASS, ABAT, ABCA1, ABCD3, ABHD3, ACAA2, ACADVL, ACER3, ADAM9, ADAMTS3, ADAMTS6, ADCY2, ADD1, ADD3, ADGRB3, ADGRG1, ADGRV1, ADRA1A, AFF1, AGO3, AHCYL2, AIF1L, AKAP6, ALCAM, ANGPTL1, ANKFN1, ANXA1, ANXA5, ANXA6, AP1S2, APC, APOE, APRT, AQP4, ARAP2, ARHGAP12, ARHGAP31, ARHGAP5, ARID5B, ARLN, ARNT2, ARRDC4, ARX, ASPH, ATP1A1, ATP1A2, ATP1B2, ATP5F1D, ATP5F1E, ATP5MC2, ATP5MF, ATP6V0E1, ATRAID, ATXN1, AZIN1, B2M, BAALC, BAX, BCAN, BDH2, BHLHE40, BICD1, BLOC1S1, BMP2K, BMP7, BMPR1A, BMPR1B, BOC, BZW1, C18orf32, C19orf53, C1QL1, C1orf122, C6orf62, CA2, CACHD1, CACNB2, CALR, CALU, CAMK2D, CAMTA1, CANX, CARHSP1, CARMIL1, CASP3, CBX5, CCN1, CD58, CD63, CD81, CD99, CDC14A, CDH20, CDH4, CDK14, CDK2AP1, CDO1, CDON, CEP112, CFI, CHSY3, CISD1, CKB, CLIC1, CLNS1A, CLTC, CLU, CNKSR3, CNN3, COL11A1, COL4A1, COL4A5, COL4A6, COLGALT2, COMT, COX4I1, COX6C, COX8A, COXFA4, CPEB4, CPNE3, CREB5, CRISPLD1, CROT, CRY1, CRYAB, CSGALNACT1, CSPG5, CST3, CSTB, CSTPP1, CTNNA1, CTNNA3, CTNND1, CTSL, CXCL14, CXXC5, CYB5A, CYBA, CYSTM1, DAAM2, DACH1, DBI, DCLK2, DDAH1, DDR1, DECR1, DENND5B, DGKB, DHRS7, DIPK1C, DIXDC1, DKK3, DNAJC1, DNPH1, DOCK1, DOCK7, DOK5, DPP10, DPP7, DST, DTNA, DYNC2H1, ECI2, EDNRB, EEF1D, EEPD1, EFHD2, EFTUD2, EGR1, EIF2AK3, ELF1, ELP4, EMP3, ENAH, ENHO, EPB41L4A, ERBIN, ESRRG, ETFRF1, ETV1, ETV5, ETV6, EVA1C, EVI5, EYA4, EZR, F3, FABP5, FABP7, FAM135A, FAM13A, FAM171B, FAM181B, FAT1, FBXL7, FERMT2, FEZ2, FGFR1, FGFR2, FHOD3, FIS1, FLNA, FMN2, FNDC3B, FNIP1, FOS, FOXK1, FSTL1, FTH1, FTL, FUT8, FUT9, FZD8, GAB1, GABARAP, GABARAPL2, GABRB2, GADD45A, GASK1B, GCSH, GEM, GFAP, GLI3, GLUD1, GLUL, GNAI2, GNG12, GNG5, GOLIM4, GPC4, GPC6, GPM6B, GPR137B, GPRIN3, GPX4, GRID2, GRIK3, GRIN2A, GSTP1, GTF2F2, GULP1, HADHA, HADHB, HDDC2, HEATR5A, HES1, HES4, HES5, HEY1, HIBCH, HIGD1A, HIGD2A, HIPK2, HMGCS1, HMGN3, HOPX, HSD17B12, HSDL2, HSP90B1, HSPA5, HSPB1, HSPE1, HTRA1, ID1, ID2, ID3, ID4, IFI27L2, IFI44L, IL33, INPP1, INTU, IPO9, IQGAP2, IRS2, ITGA2, ITGB8, ITM2B, ITM2C, ITPR2, ITPRID2, JAM3, KANK1, KAT2B, KCNN3, KIAA1958, KIF1B, KLHL5, KTN1, LAMP1, LAMP2, LAMTOR4, LDHB, LDLRAD3, LGALS3, LGALS3BP, LIFR, LIMA1, LIMCH1, LIPG, LITAF, LMNA, LPP, LRATD2, LRBA, LRIG1, LRP1B, LRP4, LRP6, LRRC3B, LRRC4C, LRRTM3, LSAMP, LTBP1, MACF1, MAGED2, MAGI1, MAML2, MAN1A1, MAP2K5, MAP3K5, MAP4, MAP7, MAPK1, MAPK4, MAST4, MBNL2, MCL1, MED13, MEGF10, MEIS1, METRN, METTL9, MGST3, MICOS10, MKLN1, MLC1, MMP15, MOB3B, MOCS2, MORN2, MOXD1, MPDZ, MPPED2, MSI1, MSI2, MSN, MSX2, MT-ATP6, MT-CO1, MT-CO2, MT-CO3, MT-CYB, MT-ND1, MT-ND2, MT-ND3, MT-ND4, MT-ND5, MTHFD1L, MTSS2, MXD4, MYL12A, MYL6, MYO10, MYO1E, MYO6, NAALADL2, NALF1, NAP1L1, NAPEPLD, NAV1, NCAM2, NCAN, NCKAP5, NDRG2, NDUFA11, NDUFA13, NDUFA7, NDUFAF8, NDUFB2, NDUFB3, NDUFB5, NENF, NFAT5, NFE2L2, NFIA, NINJ1, NKAIN3, NME3, NME4, NOTCH1, NOTCH2, NPAS3, NPC2, NRCAM, NRG1, NRG2, NRG3, NRXN3, NUDT4, OBSL1, OGFRL1, OPHN1, OSGIN2, OST4, OXR1, P3H2, PAG1, PALLD, PALS1, PAQR8, PARD3, PARD3B, PARK7, PAX6, PCDH11X, PCDH11Y, PCDH7, PCDH9, PCGF5, PDCD6, PDE3A, PDE4B, PDGFD, PDIA6, PDLIM2, PDLIM4, PDLIM5, PDZRN3, PEA15, PEAK1, PELI2, PEX2, PFDN5, PFN2, PGLS, PHACTR2, PHLPP1, PHPT1, PHYHIPL, PKD2, PLAAT3, PLAGL1, PLCE1, PLCH1, PLEKHG1, PLPP3, PMP2, PMP22, PNRC1, POLR2J, POLR2L, POMP, PON2, PPIB, PPP1CB, PPP1R12A, PRDM16, PRDX6, PREX1, PREX2, PRICKLE2, PRKCA, PRKD1, PRKG1, PRKN, PROS1, PRPSAP1, PRRX1, PRSS23, PSAP, PSAT1, PTAR1, PTCHD4, PTGFRN, PTN, PTPN13, PTPRM, PTPRZ1, PTTG1IP, QKI, QPRT, RAB13, RAB31, RAMP1, RASAL2, RASGEF1B, RBMS3, RBPMS, RCN1, RCN2, RDX, REPS1, REST, REV3L, REX1BD, REXO2, RFTN2, RFX3, RFX4, RFXANK, RGS20, RGS6, RGS7, RHEB, RHOA, RHOC, RHOJ, RHOQ, RHPN2, RIT1, RNF180, ROR1, RORA, RPL13A, RPL15, RPL23, RPL23A, RPL27A, RPL28, RPL3, RPL41, RPLP1, RPS12, RPS19, RPS27L, RPS28, RPS6, RPS9, RRAGD, S100B, SALL1, SAMD4A, SAT1, SAT2, SBDS, SCN1A, SCP2, SCRG1, SCRN1, SDC2, SDC3, SDCBP, SEC11A, SEL1L3, SELENOH, SELENOK, SELENOP, SELENOT, SELENOW, SEMA5A, SEMA6A, SEPTIN2, SEPTIN7, SEPTIN9, SERF2, SERPINB6, SESN3, SFRP2, SH3BGRL, SH3RF1, SHROOM3, SIK3, SIPA1L1, SKP1, SLC16A9, SLC1A3, SLC25A3, SLC35F1, SLC35G2, SLC4A4, SLCO1C1, SMAD9, SMC5, SMDT1, SNTG1, SNX3, SNX5, SOD1, SOX2, SOX6, SOX9, SPAG16, SPAG9, SPARC, SPARCL1, SPART, SPATA13, SPATA6, SPATS2L, SPHK1, SPRED1, SPRY2, SQSTM1, SRI, SRP14, STAG2, STAT3, STIM2, STK17A, STK3, STK39, STXBP3, SYNE1, SYNE2, SYNM, SYT11, TAGLN2, TANC1, TANC2, TAOK3, TBC1D1, TCF7L2, TEAD1, TFAP2C, TFPI, TIMP1, TIMP2, TIMP3, TJP1, TLE1, TM7SF2, TMA7, TMBIM4, TMBIM6, TMED10, TMEM123, TMEM131, TMEM132B, TMEM134, TMEM163, TMEM47, TMEM98, TMEM9B, TMSB4X, TMTC2, TNC, TNFRSF12A, TNRC6A, TOX, TP53I3, TPST1, TPT1, TRIM9, TRPS1, TSC22D2, TSC22D4, TSPAN3, TTYH1, TTYH3, UBE2E1, UBL3, UBL5, UGP2, UNC5B, UQCR10, UQCR11, UQCRB, UTRN, VAT1L, VAV3, VCL, VIM, WASF3, WDFY3, WWC1, WWC2, WWOX, WWTR1, YAP1, ZBTB20, ZEB1, ZFHX4, ZFP36L1, ZFPM2, ZMAT3

Column: 41586_2026_10877_MOESM15_ESM.xlsx-4mo_-_APM-Unnamed_6
Genes (585): AAMDC, ACTB, ACTG1, ALDH7A1, ALYREF, ANAPC11, ANAPC16, ANP32B, ANP32E, ANXA5, APOLD1, ARL6IP1, ASCL1, ASPM, ATAD2, ATP5F1C, ATP5F1D, ATP5IF1, ATP5MC2, ATP5MC3, ATP5ME, ATP5MF, ATP5MG, ATP5MJ, ATP5PD, ATP5PO, ATP6V0E1, ATRAID, AURKAIP1, B2M, B3GAT2, BANF1, BEX3, BIRC5, BLOC1S1, BTF3, BTG3, C12orf57, C12orf75, C19orf53, CALM2, CAMTA1, CARHSP1, CASP3, CBX3, CBX5, CCDC167, CCNB1, CCNB2, CCND2, CCT4, CCT5, CD63, CD99, CDC20, CDK1, CDK2AP1, CDKN3, CENPA, CENPF, CENPK, CENPU, CENPV, CENPW, CFL1, CHCHD2, CHCHD7, CHURC1, CIRBP, CKAP2, CKB, CKLF, CKS1B, CKS2, CLIC1, CLNS1A, CMC2, CNBP, CNIH4, CNN3, CNTFR, COMMD6, COPS9, COX17, COX4I1, COX5A, COX6A1, COX6B1, COX6C, COX7B, COX7C, COX8A, COXFA4, CREB5, CSNK2B, CST3, CSTB, CUTA, CYB5A, DACH1, DAD1, DBF4, DBI, DCTN3, DCXR, DDT, DEK, DHFR, DIAPH3, DLGAP5, DNAJC8, DNMT1, DOK5, DPY30, DTYMK, DUT, DYNLL1, DYNLT2B, ECT2, EDF1, EEF1A1, EEF1B2, EEF1D, EEF1G, EEF2, EIF1, EIF1AY, EIF2S2, EIF3E, EIF3F, EIF3K, ELOB, EMP3, EMX2, ENO1, ENY2, ERH, EXOSC8, EZH2, FABP5, FAU, FBXL5, FBXL7, FBXO32, FKBP3, FMC1, FOS, FTH1, FTL, FUS, FXR1, FZD8, GABARAP, GADD45GIP1, GAPDH, GCSH, GGCT, GGH, GINS2, GLI3, GLO1, GMNN, GNAI2, GNG5, GPX4, GSTP1, GTF2A2, GTSE1, H1-2, H1-3, H2AX, H2AZ1, H2AZ2, H3-3A, H4C3, HAT1, HDAC9, HELLS, HES1, HES4, HIGD2A, HINT1, HINT2, HMGB1, HMGB2, HMGB3, HMGN1, HMGN2, HMGN3, HMMR, HNRNPA1, HNRNPA2B1, HNRNPA3, HNRNPAB, HNRNPC, HNRNPD, HNRNPDL, HNRNPF, HNRNPH3, HNRNPK, HNRNPM, HNRNPR, HNRNPU, HP1BP3, HSBP1, HSP90AA1, HSP90B1, HSPB1, HSPD1, HSPE1, ID4, IFI27L2, IFT25, IGFBP2, IL33, ILF2, IMMP1L, INTU, ITGAE, JPT1, KHDRBS1, KIF11, KIF18B, KIF20B, KIF2C, KIF5B, KPNA2, KRTCAP2, KTN1, LAMTOR4, LAMTOR5, LBR, LDHB, LEF1, LGALS1, LHX2, LSM3, LSM4, LSM5, LSM6, LSM7, LSM8, LTBP1, MACROH2A1, MAD2L1, MAGOH, MARCKS, MDK, MICOS10, MIF, MIS18BP1, MKI67, MMS22L, MND1, MRPL33, MRPL51, MRPL52, MRPL57, MSRB2, MT-CO1, MT-CO2, MT1X, MT2A, MT3, MYL6, MZT2A, MZT2B, NAA38, NACA, NAP1L1, NASP, NDUFA1, NDUFA11, NDUFA13, NDUFA2, NDUFA3, NDUFA6, NDUFA7, NDUFAF3, NDUFB10, NDUFB11, NDUFB2, NDUFB3, NDUFB4, NDUFB5, NDUFB7, NDUFC1, NDUFC2, NDUFS5, NDUFS6, NDUFS8, NEDD8, NENF, NFIC, NKAIN3, NME2, NME4, NOP10, NPAS3, NPM1, NPY, NR2F1, NRG1, NT5C, NUCKS1, NUCLEOLIN, NUDCD2, NUDT1, NUF2, NUSAP1, NUTF2, OAZ1, ORC6, OST4, OSTC, PABPC1, PAICS, PARK7, PAX6, PBK, PCLAF, PCNA, PDCD5, PDIA6, PEA15, PEG10, PFDN4, PFDN5, PFN1, PHLPP1, PHPT1, PIMREG, PLGRKT, PNRC2, POLR2F, POLR2J, POLR2L, POMP, PON2, PPDPF, PPIA, PPIH, PPP1R14B, PPP4C, PRC1, PRDX2, PRDX3, PRKDC, PSAT1, PSIP1, PSMA2, PSMA4, PSMA7, PSMB1, PSMB2, PSMB3, PSMB6, PSME1, PSME2, PTGES3, PTGFRN, PTMA, PTMS, PTN, PTTG1, PXMP2, QKI, RAC1, RACK1, RAD21, RAD51AP1, RAN, RANBP1, RBBP4, RBIS, RBM8A, RBMX, RBPJ, RBX1, RDX, RFC3, RHEB, RHOA, RNASEH2B, RNASEH2C, ROMO1, RPA3, RPL10, RPL10A, RPL11, RPL12, RPL13, RPL13A, RPL14, RPL15, RPL17, RPL18, RPL18A, RPL19, RPL21, RPL22, RPL22L1, RPL23, RPL23A, RPL24, RPL26, RPL27, RPL27A, RPL28, RPL29, RPL3, RPL30, RPL31, RPL32, RPL34, RPL35, RPL35A, RPL36, RPL36A, RPL36AL, RPL37, RPL37A, RPL38, RPL39, RPL4, RPL41, RPL5, RPL6, RPL7, RPL7A, RPL8, RPL9, RPLP0, RPLP1, RPLP2, RPS10, RPS11, RPS12, RPS13, RPS14, RPS15, RPS15A, RPS16, RPS17, RPS18, RPS19, RPS2, RPS20, RPS21, RPS23, RPS24, RPS25, RPS26, RPS27, RPS27A, RPS27L, RPS28, RPS29, RPS3, RPS3A, RPS4X, RPS4Y1, RPS5, RPS6, RPS7, RPS8, RPS9, RPSA, RRM2, RTKN2, RTRAF, SALL1, SAP18, SAP30, SARNP, SAT1, SDCBP, SEC61G, SELENOH, SELENOK, SEM1, SEPTIN11, SEPTIN7, SERBP1, SERF2, SET, SF3B5, SFRP1, SGO1, SH3BGRL3, SH3RF1, SHROOM3, SIVA1, SKA2, SLC1A3, SLC25A3, SLC25A5, SLC25A6, SLIRP, SMC1A, SMC2, SMC4, SNAPIN, SNRPB, SNRPC, SNRPD1, SNRPD2, SNRPD3, SNRPE, SNRPF, SNRPG, SNX3, SOD1, SOX2, SOX3, SPC25, SPCS2, SPTSSA, SRI, SRP14, SRP9, SRRM1, SRSF10, SRSF2, SRSF3, SRSF7, SRSF9, SSB, SSBP1, ST13, SUB1, SUMO1, SUMO2, SUPT16H, SYNE2, TAGLN2, TCEAL9, TIMM8B, TLE1, TMA7, TMBIM6, TMEM14C, TMEM256, TMEM258, TMPO, TMSB15A, TMSB4X, TOMM5, TOMM6, TOMM7, TOP2A, TPI1, TPT1, TPX2, TRIR, TRMT112, TTYH1, TUBA1B, TUBB, TUBB4B, TXNDC17, TYMS, UBA52, UBB, UBE2C, UBE2I, UBE2S, UBE2T, UBL5, UQCC2, UQCR10, UQCR11, UQCRB, UQCRH, UQCRQ, USP1, UXT, VBP1, VIM, VRK1, YBX1, YWHAE, ZBTB20, ZFP36L1, ZNF706

Column: 41586_2026_10877_MOESM15_ESM.xlsx-4mo_-_APM-Unnamed_14
Genes (367): ABAT, ACTG1, ACTR3B, ADAM9, ADAMTS6, ADGRB3, ADGRV1, ADH5, AGO3, AGPAT4, ALDH7A1, ANGPTL1, ANP32B, ANXA5, AP1S2, APC, APOE, ARHGAP5, ARID5B, ASAP1, ASPH, ATP1A2, ATP5MC2, ATP6V0E1, B2M, B3GAT2, BAZ2B, BCL2L14, BEX3, BHLHE40, BOC, BTG3, CACHD1, CALU, CANX, CARHSP1, CASP3, CBR4, CCND2, CD63, CD81, CD99, CDH4, CDK2AP1, CDO1, CDON, CISD1, CKB, CKLF, CLU, CNN3, CNTFR, COL4A5, COL4A6, CPNE4, CREB5, CREM, CST3, CSTB, CTBP2, CTNNA1, CTNNB1, CYSTM1, DACH1, DAD1, DARS1, DBI, DEK, DENND1A, DENND5B, DGKB, DOK5, DUT, EEF1D, EFNB2, EGR1, EIF4G3, ELP4, EMC6, EMP3, EMX2, ENO1, EPB41L3, ERBIN, ERH, ESR2, ETV1, EXTL3, EZR, FABP5, FABP7, FAM171B, FBXL7, FBXO32, FERMT2, FGFR1, FGFR2, FHIT, FHOD3, FOS, FOXG1, FOXP1, FSTL1, FTH1, FTL, FUT8, FUT9, FZD3, FZD8, GAB1, GAPDH, GCSH, GLI3, GLO1, GLUL, GNAI2, GNG12, GNG5, GPC6, GPM6B, GPX4, GRID2, GRIN2A, GSTP1, GULP1, H2AZ2, HACD3, HAT1, HDAC9, HECW1, HES1, HES4, HMGB1, HMGN3, HNRNPA2B1, HNRNPK, HOPX, HS6ST2, HSBP1, HSP90B1, HSPB1, HSPD1, HSPE1, ID4, IER2, IFI27L2, IGF2BP3, IL1RAPL1, IL33, INTU, ITGB8, ITM2B, ITM2C, JUND, KIAA1217, KIAA1958, KIF26B, KIF5B, KTN1, LAMTOR1, LAMTOR4, LAPTM4B, LDHB, LEF1, LGALS1, LHFPL3, LHX2, LIFR, LIMA1, LONRF1, LRIG1, LRP6, LRRC3B, LSAMP, LSM7, LTBP1, LYPLAL1, MAGI1, MAGI2, MAP4, MAPK4, MARCKS, MAST4, MDK, MEIS2, MKLN1, MMS22L, MOB3B, MOXD1, MPPED2, MRC2, MSI2, MSRB2, MT1X, MT2A, MT3, MYL12A, MYL6, MYO10, NAALADL2, NAP1L1, NAPEPLD, NASP, NCKAP5, NDUFA7, NDUFB3, NEDD4L, NFE2L2, NIPSNAP2, NKAIN3, NOS1AP, NOTCH2, NPAS3, NPM1, NPY, NR2F1, NRG1, NRXN3, NUDCD2, PAG1, PALLD, PARD3, PARD3B, PAX6, PCCA, PDE10A, PDE3A, PDE4B, PDZRN3, PEA15, PEG10, PELI2, PFN1, PHIP, PHLPP1, PHPT1, PLAT, PLCE1, PLCH1, PLEKHG1, PMP2, PNKD, PNRC1, POLR2L, PON2, POU3F3, PPIB, PPP1CB, PREX2, PRKCA, PRKD1, PRKDC, PRKG1, PSAP, PSAT1, PSIP1, PSMB1, PTH2R, PTN, PTPRG, PTPRM, PTPRZ1, QKI, RAB3GAP2, RAC1, RAD51B, RALGAPA2, RAN, RASAL2, RBPJ, RDX, REEP5, REV3L, RFX4, RHEB, RHOA, ROCK2, RORA, RPL12, RPL22L1, RPL41, RPLP0, RPS19, RPS20, RPS27L, RPS6, S100B, SAMD4A, SAT1, SCAF11, SCD, SCG2, SCRG1, SDCBP, SEL1L3, SELENOK, SEPTIN11, SEPTIN2, SEPTIN7, SERF2, SESN3, SEZ6L, SFRP1, SH3BGRL, SH3RF1, SHROOM3, SLAIN1, SLC1A3, SLC35F1, SLC60A2, SLCO1C1, SNCAIP, SNRPG, SNX3, SOD1, SOX2, SOX6, SOX9, SPAG16, SPATA13, SPRY2, SPTSSA, SQSTM1, SRI, SRP14, SRSF4, SSB, ST13, STAG2, STOX2, SYNE2, TAGLN2, TCEA1, TCEAL9, TCF25, TFRC, TIMP2, TLE1, TMBIM6, TMED10, TMEM131, TMEM132B, TMEM132D, TMEM258, TMEM65, TNC, TOMM7, TRIM24, TRIM9, TRMT112, TRPS1, TSC22D1, TTYH1, UBB, UBL5, UBXN4, UQCC2, VAT1L, VCAN, VCL, VIM, WWOX, ZBTB20, ZEB1, ZFHX4, ZFP36L1, ZHX3

Column: 41586_2026_10877_MOESM15_ESM.xlsx-4mo_-_APM-Unnamed_22
Genes (274): ABRACL, ACTB, ACTG1, AFDN, AFF2, AP1S2, ARL4D, ATP1B3, ATP5MC2, ATP5PF, ATP6V0E1, ATP6V1G1, B2M, BAZ2B, BCL11B, BHLHE22, BTF3, BTG1, C12orf57, CACNA2D1, CALD1, CARMIL1, CBFA2T2, CCND2, CCSAP, CD63, CDC42EP3, CDKAL1, CDV3, CECR2, CFAP298, CHD6, CHD7, CIRBP, CMC1, CNR1, CNTLN, COMMD6, CORO1C, CORO2B, COX7C, CPEB2, CPNE3, CRABP1, CRB1, CUL1, DACH1, DCC, DDAH2, DDX5, DLL3, DPY19L3, EBPL, EEF1A1, EEF1D, EIF1B, ELAVL2, ELAVL4, ELOB, EMX1, EMX2, ENC1, ENY2, EOMES, EPHA3, EZH2, EZR, FGD4, FOXN2, FOXN3, FOXP2, FRYL, FSTL5, FYN, GABARAP, GADD45G, GLCE, GNG5, GNG8, GPR39, GSE1, GSTP1, GTF2I, H1-10, H2AC25, H2AC6, H2AZ2, H3-3A, H3-3B, HDAC9, HMGN2, HNRNPA1, HNRNPH1, IGDCC3, IGFBP2, IGFBPL1, INSM1, ITGB1, IVNS1ABP, JPT1, JUND, KALRN, KAT6B, KCNH7, KIF26B, KLF12, KLHL24, LDLRAD3, LHFPL3, LHX2, LZTS1, MAML3, MAP2, MAP4K4, MARCHF1, MARCKS, MARCKSL1, MDK, MEIS2, MRPS6, MYL6, MYO6, NACA, NAP1L1, NCAN, NDUFB2, NEDD4L, NEUROG2, NFIA, NFIX, NHLH1, NKAIN3, NNAT, NPTX1, NR2F1, NRXN3, OCIAD2, PAM, PARD3B, PDE1C, PFDN4, PGAP1, PGRMC2, PHLDA1, PLCB4, PLPPR1, POLR2L, POU3F2, POU3F3, PPP1R14A, PPP1R14B, PPP1R17, PRAG1, PRDX1, PRDX2, PSMA4, PTBP3, PTMA, PTMS, RACK1, RASGRP1, RBPJ, RDX, RNASEH2B, RND3, RPAIN, RPL10, RPL10A, RPL11, RPL12, RPL13A, RPL15, RPL17, RPL18, RPL18A, RPL19, RPL21, RPL22, RPL23, RPL24, RPL26, RPL27A, RPL28, RPL29, RPL3, RPL30, RPL32, RPL34, RPL35A, RPL36, RPL36A, RPL37, RPL37A, RPL38, RPL39, RPL41, RPL5, RPL6, RPL7, RPL7A, RPL8, RPLP2, RPS10, RPS11, RPS12, RPS13, RPS14, RPS15, RPS15A, RPS16, RPS19, RPS2, RPS21, RPS23, RPS24, RPS25, RPS27, RPS27A, RPS27L, RPS28, RPS3, RPS3A, RPS4X, RPS4Y1, RPS6, RPS7, RPS8, RPS9, SEL1L3, SERF2, SH3BGRL3, SLC22A23, SLC25A6, SLC4A7, SLCO5A1, SNRPB2, SNRPE, SNRPG, SOX11, SOX4, SRGAP3, SRP14, SRSF3, SSR2, SSTR2, ST18, STMN1, SUB1, SUMO2, SYNE2, TAC3, TCF3, TCF4, TFDP2, TMEM158, TMSB10, TMSB4X, TMTC2, TP53I11, TPT1, TRIM13, TSPAN18, TUBB3, UBA52, UBE2D1, UBE2E3, UBE2S, ZBTB20, ZC3H12C, ZMIZ1, ZNF292, ZNF536, ZNF704, ZNF706

Column: 41586_2026_10877_MOESM15_ESM.xlsx-4mo_-_APM-Unnamed_30
Genes (241): ACTG1, ANAPC11, ATP5F1E, ATP5MG, ATP5MJ, ATP5MK, ATP5PF, ATP6V0B, ATP6V0C, ATP6V1G1, BEX1, BEX2, BLOC1S2, BNIP3, BRK1, BTF3, BTG1, C11orf58, C12orf57, C12orf75, CACYBP, CCNI, CD63, CDC42, CHMP5, CIAO2B, CIRBP, CLTA, COMMD6, COX17, COX5B, COX6A1, COX6B1, COX7A2, COX7B, COX7C, COXFA4, CUTA, DBN1, DDX24, DGUOK, DHX36, DNAJB6, DSTN, DYNLRB1, EAPP, EEF1A1, EEF1G, EEF2, EIF1, EIF1B, EIF3H, EIF3K, EIF5, ELOB, ELOC, ERH, FAU, FTL, GABARAPL2, GADD45G, GADD45GIP1, GAPDH, GNG3, H3-3B, HINT1, HSP90AA1, HSP90AB1, HSPD1, HSPE1, IGFBP2, INSM1, JPT1, JUND, KCTD16, KRT10, KRTCAP2, LSM10, MAP1LC3B, MIF, MLLT11, MRPL41, MYL12B, MYL6, NACA, NDUFAB1, NDUFB11, NDUFB2, NDUFB4, NDUFC1, NDUFV2, NME2, NOP10, NPM1, NSA2, OAZ1, OCIAD2, PARK7, PCBP1, PFDN2, PGK1, POLR1D, POLR2I, POLR2K, POMP, PRDX1, PRELID1, PSMA7, PSMB1, PTMA, RACK1, RBIS, RBM8A, RNASEK, RNMT, RP9, RPAIN, RPL10, RPL10A, RPL11, RPL12, RPL13, RPL13A, RPL14, RPL15, RPL17, RPL18, RPL18A, RPL19, RPL21, RPL22, RPL23, RPL23A, RPL24, RPL26, RPL27, RPL27A, RPL28, RPL29, RPL3, RPL30, RPL32, RPL34, RPL35, RPL35A, RPL36, RPL36A, RPL36AL, RPL37, RPL37A, RPL38, RPL39, RPL41, RPL5, RPL6, RPL7, RPL7A, RPL8, RPL9, RPLP0, RPLP1, RPLP2, RPP21, RPS10, RPS11, RPS12, RPS13, RPS14, RPS15, RPS15A, RPS16, RPS17, RPS18, RPS19, RPS2, RPS20, RPS21, RPS23, RPS24, RPS25, RPS26, RPS27, RPS27A, RPS27L, RPS28, RPS29, RPS3, RPS3A, RPS4X, RPS4Y1, RPS5, RPS7, RPS8, RPS9, RSL24D1, SAT2, SEC61B, SEC61G, SERP2, SF3B6, SH3BGRL3, SLC25A6, SLIRP, SMIM26, SNRPB2, SNRPD2, SNRPE, SNRPN, SON, SOX4, SRRM2, SSR4, STMN2, STMN4, STRAP, SUB1, SUMO1, SUMO2, TAGLN3, TCEAL7, TERF2IP, TLN1, TMA7, TMSB10, TOMM20, TPI1, TPT1, TRA2B, TRMT112, TSPO, TTC9B, TXN, UQCR10, UQCRB, UQCRFS1, UQCRH, UQCRQ, VAMP2, VDAC2, WDR83OS, ZNF711

Column: 41586_2026_10877_MOESM15_ESM.xlsx-4mo_-_APM-Unnamed_38
Genes (389): ABI2, ACVR2A, ADAMTSL1, ADGRB3, AFF3, AGAP1, AGTPBP1, AKAP9, AKT3, ANK2, ANK3, ANKS1B, APBA1, ARFGEF3, ARHGAP20, ARHGAP44, ARPP21, ASAH1, ASTN2, ASXL3, ATP1A3, ATP8A2, ATP9A, AUTS2, B3GAT1, BACH2, BASP1, BCL11A, BCL11B, BEX1, BEX2, BEX5, BMERB1, BRINP1, BTBD8, C1orf21, C8orf34, CACNA1A, CACNA1C, CACNA1E, CACNA2D3, CACNB4, CADM1, CADM2, CADPS, CALM3, CAMK2N1, CCDC171, CD24, CDC40, CDC42, CDKL5, CDKN2D, CELF2, CELF4, CELF5, CERS6, CHL1, CLASP2, CLMP, CNTN1, CNTN4, COG5, COL25A1, COMMD2, COX7A2, CPE, CPEB3, CRMP1, CRYM, CSMD1, CSRNP3, CTNNA2, CTNND2, CTTNBP2, CXADR, CYRIA, DAAM1, DAB1, DCLK1, DCX, DGKI, DIAPH2, DIP2C, DLG2, DLGAP4, DMD, DNM3, DOCK3, DOCK4, DOCK9, DOK6, DPP10, DPYSL2, DSCAM, DSCAML1, DTNA, DYNC1I1, DYNLL1, EFNA5, EML1, ENOX1, EPHA5, ERC1, ERC2, EXOC6B, EXT1, FAM110B, FAM117B, FAT3, FBXL17, FBXL2, FCHSD2, FEZF2, FGF13, FLRT2, FMN2, FMNL2, FNBP1L, FRMD4A, FRMPD4, FRRS1L, FSD1L, FXYD6, GABRB2, GABRB3, GABRG2, GABRG3, GALNT13, GAP43, GAREM1, GARNL3, GAS7, GNAO1, GNAS, GNG2, GPHN, GPM6A, GPR22, GRIA2, GRIK2, GRIK3, GRIN2B, GRIP1, GRK3, GRM3, GRM5, GUCY1A2, HECW2, HIVEP2, HIVEP3, HMGCR, HOMER1, HS3ST4, IDS, IGFBP5, ITSN1, JAKMIP2, JMJD1C, JPH4, KAZN, KCNB2, KHDRBS2, KHDRBS3, KIDINS220, KIF1B, KIF2A, KIF3A, KIF5C, KIFAP3, KLC1, KLHL5, LBH, LCOR, LCORL, LDB2, LIMCH1, LIN7A, LINGO2, LMO3, LMO7, LRCH1, LRP1B, LRRC7, LRRTM4, LSAMP, MACROD2, MAP1B, MAPRE2, MAPT, MARCHF3, MBD5, MDGA2, MED13L, MEF2C, MGST1, MLLT3, MMP16, MPPED1, MSRA, MT-CO3, MT-CYB, MT-ND1, MT-ND2, MT-ND4, MT-ND5, MYCBP2, MYO5A, MYT1L, NALF1, NAV2, NAV3, NBEA, NCAM1, NDFIP1, NDUFA5, NEGR1, NELL1, NELL2, NEO1, NEUROD2, NFIB, NIN, NLGN1, NMNAT2, NOL4, NR4A2, NRCAM, NREP, NRG3, NRSN1, NRXN1, NSG2, NTM, NTRK3, NUAK1, NUMB, NYAP2, OLFM1, OPCML, ORC4, OSBPL8, PACS1, PAK5, PAPPA, PBX1, PCDH17, PCDH9, PCLO, PCSK1N, PCSK2, PCSK5, PDE1A, PDGFC, PGM2L1, PHACTR1, PICALM, PIK3R3, PITPNC1, PJA2, PLCL1, PLCL2, PLEKHA5, PLPPR5, PLXDC2, PLXNA2, PPFIA2, PPM1E, PPM1L, PPP2R2B, PPP3CA, PRICKLE1, PRICKLE2, PRKACB, PRKAR2B, PRKCE, PSD3, PTPRD, PTPRN2, PTPRO, RAB11A, RABGAP1L, RAI14, RALYL, RAP2A, RAPGEF2, RAPGEF6, RBFOX1, RBFOX2, RCAN1, RGS6, RGS7, RGS7BP, RIMS2, ROBO1, ROBO2, RTN1, RTN3, RUNDC3B, RUNX1T1, RYR2, RYR3, SCD5, SCG3, SCN2A, SDK1, SEMA3A, SERINC1, SERPINI1, SEZ6, SEZ6L2, SH3GL2, SHANK2, SHISA9, SHTN1, SIPA1L1, SLC24A2, SLC44A1, SLC44A5, SLC4A10, SLC8A1, SLCO3A1, SLIT1, SNAP25, SNAP91, SNCA, SNX4, SOBP, SOX5, SPHKAP, SPINT2, SPTAN1, SPTBN1, SQLE, SRGAP1, SRPK2, SRRM4, SSBP2, SSBP3, SSH2, ST3GAL1, ST6GAL2, ST6GALNAC3, STMN1, STMN2, STMN4, STRBP, STT3B, STX12, STXBP1, SYN2, SYN3, SYT1, SYT16, TANC2, TBR1, TCEAL2, TCEAL4, TENM3, THSD7A, TIMP3, TLE4, TMCC1, TMEM108, TMOD2, TMSB10, TMTC1, TNIK, TNPO1, TOX, TRPM3, TTC3, TTC9B, TUBB2A, UBE3A, UNC79, USP15, VAMP2, VSNL1, WASF1, XKR4, XPR1, YWHAB, YWHAG, YWHAH, ZBTB18, ZEB2, ZFPM2, ZNF385D

Column: 41586_2026_10877_MOESM15_ESM.xlsx-4mo_-_APM-Unnamed_46
Genes (221): ABHD6, AFAP1, AFF2, AFF3, AKAP9, AKT3, ANK2, ANK3, ANKRD28, ANKS1B, ANO4, APP, ARPP21, ASXL3, ATP8A2, AUTS2, BACH2, BCL11A, BHLHE22, BRAF, BTD, CACNA1A, CACNA1B, CACNA2D1, CADM1, CASK, CBLB, CCNI, CCSER1, CD24, CDH18, CECR2, CELF2, CEP170, CEP85L, CHL1, CLASP2, CNKSR2, CNR1, CNTN3, CNTN4, CNTNAP2, CORO2B, CPE, CRACD, CRMP1, CSMD2, CSRP2, CTNNA2, CUX2, CXADR, DCC, DCLK1, DCX, DISP3, DLG2, DLGAP1, DLGAP2, DNM3, DOCK4, DOP1B, DPP6, DPY19L1, DPYD, DSCAM, DTNA, DTNB, DYNC1I1, EIF1B, ENOX1, EPHA3, EPHA4, EPHA5, ERC1, ERC2, EVL, EXOC4, EXOC6B, FGF12, FLRT2, FMNL2, FNBP1L, FOXN3, FRMD4A, FRMD4B, GAP43, GDAP1, GPHN, GPM6A, GPR137C, GRIA1, GRIA2, GRIA3, GSE1, HECTD4, HERC1, HS6ST3, HUNK, HYCC1, ID2, IGFBPL1, IQCJ-SCHIP1, JMJD1C, KALRN, KCNH7, KCNQ3, KCNQ5, KIAA0408, KIF5C, KIRREL3, KLF7, KLHL24, KLHL29, LRP1B, LRRC4C, LRRC7, LRRTM4, MACO1, MAPK8, MAPT, MARCHF1, MCUR1, MEF2C, MEIS2, MLLT11, MLLT3, MSRA, MYT1L, NALF1, NAV3, NBEA, NEGR1, NELL2, NEO1, NEUROD2, NEUROD6, NFIB, NHSL1, NKAIN2, NMNAT2, NOL4, NREP, NRXN1, OCIAD2, PAM, PCLO, PCSK1N, PDE4D, PGAP1, PHACTR3, PHF20L1, PID1, PLPPR1, PLXNA2, PLXNA4, PPFIA2, PPP2R2B, PPP2R5E, PPP3CA, PRKACB, PTPN4, PTPRD, PTPRK, PTPRN2, PTPRO, PTPRS, R3HDM1, RALYL, RAPGEF2, RASGEF1B, RBFOX2, RERE, RGL1, RUNX1T1, SATB2, SDK1, SEMA6D, SEZ6, SH3BP5, SH3RF3, SHTN1, SLA, SLC44A5, SLC8A1, SNTG1, SORBS1, SORBS2, SOX11, SOX4, SPIRE1, SPTBN1, SRGAP1, SRRM4, STMN1, STMN2, STMN4, SYT1, TAFA1, TCF12, TCF4, TENM4, TG, THSD7A, TIAM2, TMSB10, TNRC6B, TRIO, TTC28, TTC3, TUBA1A, TUBB3, UNC79, YWHAG, ZBTB18, ZEB2, ZFAND3, ZNF292, ZNF462, ZNF704, ZNF804A, ZSWIM6
